Paper: PMC9404637
Gene lists read by software from the paper's tables and supplementary files (Rummagene). Names were converted to human gene symbols, whatever the organism studied; row order is not kept.

Column: 12891_2022_Article_5762.nxml--Gene
Caption: each gene at the three sites in the FS group are shown in Table **3**  Results of Spearman correlation coefficients (r) between gene expression in the frozen shoulder groupMMP2MMP3MMP9MMP13TIMP1TIMP2TIMP3IL1βIL-6TNFIGF1TGFB1COL1A1COL2A1SOX9NGFNGFRACTA2
Genes (19): ACTA2, COL1A1, COL2A1, IGF1, IL1B, IL6, MMP1, MMP13, MMP2, MMP3, MMP9, NGF, NGFR, SOX9, TGFB1, TIMP1, TIMP2, TIMP3, TNF

Column: 12891_2022_Article_5762.nxml--Unnamed_0
Genes (17): ACTA2, COL1A1, COL2A1, IGF1, IL6, MMP13, MMP2, MMP3, MMP9, NGF, NGFR, SOX9, TGFB1, TIMP1, TIMP2, TIMP3, TNF
